Paper: PMC4294205
Source: Rummagene, which extracts columns of genes from supplementary tables. Genes are given as human symbols even where the study used another organism, and not in the table's order.

Column: Table_4.XLSX-overlapLncRNAExonsAndRBP-RBP
Caption: SNPs were also located in at least 1 binding sites of 29 RBPs (Table **S4**)  Disease/trait related SNPs overlapped with RBP binding sites in lncRNAs  Click here for additional data file
Genes (24): PTBP1, RBM10, FXR2, U2AF2, FMR1, LIN28A, FXR1, LIN28B, IGFBP2, TARBP2, UPF1, TNRC6A, RBM47, MOV10, IGFBP3, RBPMS, EIF4A3, TAF15, IGFBP1, FUS, HNRNPC, TIAL1, EWSR1, DGCR8

Column: Table_1.XLSX-Sheet1-RBP
Caption: distributions of binding sites for different RBPs distinguished from each other (Figure 1; Table **S1**)  The summary of binding sites distribution across genomic features for 47 human RBPs  Click here for additional data file
Genes (38): UPF1, QKI, RBPMS, SRSF1, TIAL1, METTL3, EIF4A3, RBM47, YTHDF2, LIN28A, FMR1, IGFBP3, RBM6, ZFP36, CAPRIN1, FUS, EWSR1, WTAP, IGFBP1, ALKBH5, DGCR8, TIA1, PUM2, U2AF2, TAF15, HNRNPC, LIN28B, FXR2, IGFBP2, FXR1, RBM5, RBM10, METTL14, PTBP1, MOV10, ZC3H7B, TNRC6A, TARBP2
